Gene lists read by software from the paper's tables and supplementary files (Rummagene). Names were converted to human gene symbols, whatever the organism studied; row order is not kept.

Genes (12): ANGPTL4 FABP4 FLT1 GAPDH KDR PDGFB PDK4 PECAM1 RPLP0 SOX18 VEGFA VWF
Column: cells-08-01623.nxml--Name
Caption: sequences for mouse genes are given in Table 1 and for human genes in **Table 2**  Primer sequences for human genesPPARβ/δANGPTL4FABP4CNAPDK4VEGFAVEGFR1VEGFR2CD31VWFPDGFBc-KITSOX18ACTNBGAPDHRPLP0

Paper: PMC6952835
